Gene lists read by software from the paper's tables and supplementary files (Rummagene). Names were converted to human gene symbols, whatever the organism studied; row order is not kept.

Genes (2299): AGPAT4 PHC3 RAN AP3S1 TXNDC16 KCNQ3 ADSS1 ZBED5 EPB41L3 MRPL13 RTN3 FAHD1 CTNND1 MAP3K1 MRPL23 EMC3 ATP1B1 CA2 SETD2 TRIM45 PDCD10 P2RY6 RARS1 PEG10 PEX26 PMAIP1 NEU1 FADS1 CLIC1 MTSS1 MKKS UBE2Z SMC5 NEK3 ST6GAL1 ABI3 PLXNC1 SIK3 TAF1C SNCA GLTP UNC50 SKP2 TAP2 PAPSS1 PDHB IGF2BP3 PKN2 PHAX DGKA PKM MMP9 ACRBP FBXO10 STAMBPL1 TCAIM SH3BP5 ATP6AP2 NDFIP2 TMEM87B TMEM154 CFP HEATR6 CRTC2 WDR26 ETS2 COL23A1 RSBN1 CNPY2 KLF2 PDK3 UBE2Q2 ARHGAP18 SMG8 ADAMTS4 ZNF362 CD9 CPPED1 FARP2 TNFSF15 NOP10 TCF12 GNG5 CD93 PLTP CBLL1 SLC45A4 DDR1 RHBDF2 PPA2 TERF1 SPTLC2 AKR1B1 OBSL1 TLE4 DHDDS RFX3 NRBP1 RAB11A SEMA4D MRFAP1L1 DLD CHCHD4 BAG2 MDC1 IL4I1 ENGASE GSTO1 LYPLA2 ARHGAP12 DCTN2 MRPL17 ZNF219 NEDD8 ANXA5 EIF6 FAM13A IGBP1 SSH2 MICALL1 TALDO1 IQGAP1 LYRM2 RNF214 CD36 ATAD5 RAB6A ALKBH8 C1GALT1 KDM2B FARP1 UVRAG TMTC2 UXS1 MRC2 PARP9 JMJD1C PANK3 RUMY2 SLC8A1 EPC1 CEP290 MTFMT RIGI NUPR1 LMF2 USP54 FGD3 JUNB NDUFA9 EML3 RIMS3 CD1D TRAF3IP3 ZNF592 C1S SETD3 SH3BP4 BCAP31 MCL1 ZNF287 TTC31 ENPP1 SNX4 SMIM15 MKNK1 CCDC88B GAS7 LGALS3BP LRRC8C FCHO2 SLC12A4 NEK6 G0S2 INTS3 PIN1 LMBR1L NAV2 RBM33 SNX12 LRRC58 MYLK NR4A1 RGL3 PPP2R2D UQCR10 PGM2L1 KRI1 LPAR2 PEX19 PNISR IER2 MIOS PDCL COX6B1 SGK1 DIP2A ENTPD5 FADD REEP4 GCLC HMGCR GPD2 CISH SLC2A5 PSMB5 ZNF92 KDSR ACOX1 SLC12A9 ZXDB CNTNAP2 PLEKHM3 TTBK2 MRPS25 BCL9L MAP7D3 ATAD2B METTL13 EPHX1 FMNL3 MYBBP1A KIF18A LSM1 TTL KLHL3 MVB12B TCERG1 TULP4 H2BC21 TMEM208 FAM217B STARD3NL ZNF142 PFKP STK32B NUMA1 GNAS TENT5A PSMA7 SUMO3 STXBP1 CKB NDUFAF1 CXCL16 EDNRB PDXK C22orf39 NPIPB5 MRPS10 AUTS2 TET3 ZMAT1 ARHGAP20 CRK PITPNB FCGR3A POLM SIPA1L3 SNTB1 RAB34 CLK1 CHSY1 DSTN NDUFA8 APBA1 RCN3 MSR1 MAP3K8 MBD5 EPB41L2 WDR47 HAGH MAPK8IP3 ELK3 EMILIN1 CLIC4 EP300 HELZ SLC22A17 GAMT TTF2 SCCPDH DCLRE1C DCAF15 SETBP1 ASAH1 ATXN7 SRBD1 CDC123 ZNF660 ZNF766 NAV3 GPR157 SRRM2 TTLL3 ATP2A3 PPFIBP1 ADAR MBD6 ALDH5A1 PCCB EPHB2 ITGB5 ARFGEF2 MRPS23 HPS3 TLR5 LDHB HNRNPA1L2 HNRNPA2B1 SLC6A6 DST ARHGAP5 XPNPEP1 C6orf62 GPC2 STX16 NDOR1 ASB8 TMEM38B LCMT1 DDX5 ARHGAP21 ZNHIT1 SIAE TMCC3 CD4 GGT7 PRDX5 MSL3 SH3KBP1 HDHD3 RSPH3 ELMO2 STARD10 COQ9 HSD17B12 CCDC93 PCYT1A MYL6 B3GNT7 CNRIP1 PLK2 KIAA1328 CACNB4 MSX2 FBF1 GLO1 INF2 MGST3 QPCT TMEM64 FRMD3 AOAH CCDC43 PAN3 GBE1 CHML SUMF1 PRKAR1A IFITM3 ZNF507 RNF138 ASAP1 ATL3 NDUFA12 SERF2 ATF7IP2 GNS TMEM138 CASP10 SLC25A11 HES1 RAD23B C3 CHCHD3 MFSD1 PTPRG DIAPH1 CCNH PPFIBP2 TLR10 SIGLEC8 POM121 CERS4 LPAR1 R3HDM2 PABIR2 SPOPL FYRD1 VPS33A KSR1 TMEM119 SIGLEC10 KLHDC3 ROGDI SKIL ACP3 FOXJ2 PITHD1 DARS2 ATP13A1 IRAK3 AP2M1 SLC29A1 UNC93B1 UQCR11 MRPL35 CNPY3 PMP22 MRPS7 CERS2 SPATA13 CHD2 FGFR1 VEZF1 UBA7 RGS2 ZNF121 ZFX UBXN2A ANKRD44 SASH1 ARLN NAP1L1 SQLE ELK4 TRIM65 GCDH CNTRL RNF141 RALB CSTF1 PDE4B USO1 POC5 TXNRD3 ZFP69 PAG1 SALL1 CROCC ADM DNAJC8 C19orf25 TMEM209 MED13 TRIM69 DNHD1 STARD9 PJA1 COPZ1 USP37 R3HDM1 RSF1 AKR1A1 PPP4R1 AKAP10 ZNF112 BLCAP PHF12 RCOR3 MIS18BP1 DENND4C GRHPR APAF1 SCAF4 CNTLN PLIN3 MAGED1 PRKAG1 GALNT2 OAZ1 TOMM22 SLC9A9 OSGIN2 SLC41A1 FBXW7 ZNRF2 CSNK2A1 RNF14 IPCEF1 ZNF652 RAB13 WDR70 SPMIP4 NRBF2 TWF2 CDC42EP3 C1orf162 SNX3 NDUFA1 CASP2 ARMCX2 BRK1 UROD ITGA6 C8orf82 MRPL52 MRPS15 CBX4 BTG2 ZFYVE26 VPS37A SLC35F5 UPP1 MGAT4A CASK TIMM13 CDKN1B CDIPT TFRC KCNMA1 MPST CHD1 NPL SERAC1 RNF185 RBKS ACAD8 GABARAPL2 CRLF3 MRS2 TIMM17A CHST15 CPT1A PLIN2 S100A10 MDH1 CORO1C B3GNT2 TSFM UQCRFS1 SNX24 TSG101 ING1 LRPAP1 MGAT4B POU2F2 MUTYH SZT2 AP1S2 SP110 CDC34 EXOSC3 SPIRE1 SLC43A1 FZD1 SRGN TBL2 EPSTI1 PER1 CLTCL1 SSBP2 CDKL5 FKBP1A RNH1 EGR3 PARVB CCNG1 NOC3L NDUFB10 CEP72 TMBIM4 ABCC2 MORC4 ZNF503 CD46 HDAC6 DISC1 FANCD2 PELI1 FSD1L TACC1 CDIN1 SH3GLB1 SYT6 FUT4 ATG7 GAPDH ZC3H8 PARK7 ARHGEF3 ANGEL2 TMEM120B PIGX GGCT RELCH GUCD1 CTBP2 ETFDH CCDC9 SSH1 WIPI1 LACTB2 TIMM10 ANKS1A MERTK REL SMTN NMT2 GET3 OAS1 TDP2 SUOX RNPEP ZNF34 PIK3R1 HM13 NMNAT1 NES WWP1 CDK1 GEMIN6 LAMTOR5 FITM2 SAMD9 ABCA5 SH3PXD2B ATP6V1G1 RSU1 BCL9 ISOC1 GANC ROBO3 DAGLB TAB2 SP140L RBX1 ULK2 GID8 CD164 NHSL1 RBM17 DAD1 FGD2 ID1 TEX2 ZNF41 SVIP TAF3 MRPL44 CSF1 TSPAN13 TAGLN GTF3A ATP9A MPPE1 CSNK2A2 SLC61A1 PGP PIAS3 OLFML2B JAK3 HNRNPH3 NASP GALNT10 CD63 TWSG1 TRIM32 G3BP1 PLK3 ZNF397 PSME2 ACOT13 MRPS6 SFXN1 NARS1 SGTB DTD1 TAGLN2 ADARB1 KIF5C BLOC1S2 EIF3L MRPL12 AGTRAP MPZL3 DIP2C PRUNE2 EXPH5 PBX2 DYNLRB1 TRAK2 PPP1R13B LPIN1 SLC25A27 TXNRD1 TRO GAN ACTR1B TLN2 IFI35 GUF1 RAB32 TSC22D2 AGBL5 TMC8 KATNAL1 PCSK5 PFN2 ARF3 RHEB EPAS1 IL1RAP SELL CYSLTR1 PSIP1 LPCAT2 PCK2 OTUD6B ATG4A SNX18 IKBKB ANKRD42 LAPTM4B TENT4A GPR141 FLNA DDB1 NDUFB3 LTAP1 VPS52 EXOC6B SAMM50 ZNF217 CAMK2N1 ERGIC2 CDC14B FGR CDK5 IRAG2 AK3 KCTD10 ATP6V0D1 SEMA6B SLC25A37 F13A1 SFRP1 PGAM5 UBE2O ARID1A GPX4 COL18A1 LIMS1 PAQR7 RGS3 TXNL4A EIF4B DHODH NLN NOD1 SUCO SYT11 GAL3ST4 VAMP3 PCM1 LRRC8A CTSZ MFAP1 HDAC2 PELI2 CTSD ARHGAP4 SLC27A4 STK38L ADD3 MTUS1 FOXJ3 RAB7A LATS1 PGK1 PEBP1 DGKD TENM4 SDF4 DIS3L2 PHF11 PREB FNIP2 IRF7 APLP2 ZMYM6 ADCY7 NDUFB8 TGFBR1 TLR1 F11R DPH3 WNT5A IDH1 FKBP2 PLA2G4A EFEMP2 RDH14 MSMO1 C9orf72 TPST2 FRS2 PRRG1 IGFBP4 MEST HPCAL1 FURIN EHBP1 CSF1R MX1 NR4A3 KAT6A NDUFB6 SNX17 COX6A1 ZFHX3 NME1 NPHP4 DNAJB6 TTC3 RECK PPP1R14B AKNA OAT SAMD8 LACTB GTPBP1 MPRIP NR1D2 CMTM3 ETV6 ECHDC1 COG3 LRATD2 APRT ADO PLD3 PTPRN2 ZBTB18 RRAGA IER3 KEAP1 CSRNP1 BATF3 BLOC1S5 USP6NL DUSP3 SPTAN1 TMEM14B IKZF1 ARHGAP32 PLCL2 MAP4K5 VCP DNAJB4 ANXA2 ETV5 ABHD6 GM2A DIP2B SLC25A43 ST6GALNAC3 VEGFB CPEB3 FBXO11 PRR3 ZC3H12C DCHS1 CMIP ROMO1 SMC6 TRIB1 CCDC106 MFAP3L G3BP2 ACSS2 ZSCAN30 VPS18 BIVM RTKN MMADHC ZFAND4 ITGB1 ZNF81 MFSD6 SLC38A1 CIAO2A BICC1 MBNL2 VILL PLSCR1 RYR1 BCAM ATOX1 LACC1 FZD6 HACE1 XRN1 NDUFA2 RBFOX2 RCSD1 SMAD6 ENO1 PAPSS2 SEPHS2 HMGCL MID1 TRAPPC9 FCHO1 ALDOA CD59 TET2 ARMCX1 COL6A1 FUCA1 MMUT GBP3 SRPK2 CMTR1 TMEM97 GPNMB RAB22A TUB ZNF846 SLC26A11 FIS1 SHMT2 NR1H3 BSG GAB3 HSDL1 NQO2 ARRDC3 H1-0 PTPRC SLC46A1 MRPS34 ZNF469 GNPTAB TESK2 CRACDL SRP14 TSC22D1 CCDC127 ACTMAP CTIF CCDC88C ST13 ARHGEF6 CMPK1 NLRP1 GLB1 BCAT1 ITPRIP BTN3A1 SEC61B CD74 ABCC4 PICALM WDFY1 GLRX5 THEMIS2 GDE1 TAPT1 PML NRIP1 DAPK1 TFPT SIPA1 DENND1A CACYBP RAPGEF2 ESYT1 SLC4A2 COL6A2 ACTR1A IL6ST JAK2 MZT2A PSMB8 REV1 RBM27 MYO1E AIFM1 SAT1 UQCC2 SERPINA1 SRRM1 NLRC5 ANAPC7 ZSCAN18 TMEM18 ACTN1 CCT3 GSAP FOXO1 SMAP2 UMPS ZNF775 PPP3CA PPP1R37 ZBTB39 LDLRAD4 PLCB2 SDC4 OAS3 NCF2 PRAM1 IFI44L VIM MPC1 AK1 PRRC2B CC2D1B ZNF264 GCNT1 TMEM86B SUGT1 AZI2 SACK1H PSMD14 TPCN2 NDUFB2 ZNF337 LIPA CHI3L1 MX2 MRPL33 MRPL34 BBX LSM4 CLTA GGA1 DCLK1 NDUFAB1 VDAC1 UBE2E1 BIN2 PRDX3 KIF21A EI24 TMEM33 RIC8B GALM GNG2 SP140 TP53I13 SH3PXD2A PDHA1 ODF2 MYLIP TAF1 CTTNBP2NL CARD8 THAP9 SSNA1 HDGF NFIC TUBG1 DENND4A PLB1 ELF2 TBC1D1 SP100 SNRNP27 RERE TBKBP1 PRXL2A TNPO3 NCEH1 TSPAN3 ACAD9 GALNS GTF2F2 MRPS35 CLN3 LSAMP ALG13 FAM89A DOCK8 YWHAZ DDX60 PTMS MCUR1 MAPKAPK5 PSRC1 PLAT CRY2 TGFB1 IGF2R SMG5 SMARCC2 RCBTB1 ATP6V1A RALBP1 SENP6 STK40 MCPH1 COX16 UAP1L1 SCAPER NEU3 TAP1 PIP4K2C ICMT PBDC1 SORL1 ARSG TCF7L2 SCD ACER3 RBM19 CD300A ATP6V1F ENSA COX17 APOE GPRC5B HEXA NUDT2 BTAF1 SLC44A2 ARMCX3 MICU1 ZNF678 PGBD5 TIAM1 H2AZ1 SENP7 SDHD COX6C MYEF2 COPA ACTR10 PDCD6 USP22 WNK3 FBLN1 NIF3L1 ALAS1 STIP1 PRDM4 HNRNPDL PDLIM7 ATM MPG ETFA S100A4 FERMT3 PER2 ERGIC1 BBLN SLC49A4 TMEM70 SECISBP2 RALA SLC31A1 CAPZB POLG2 HS1BP3 CLMN ST8SIA4 CSGALNACT2 NCOA7 AGPAT2 SIGLEC11 RBBP6 TPGS2 ABAT NCKAP1 SLC22A15 ATF7IP USP15 AGER ACBD4 ZNF609 LPAR6 HSPA6 INPP5B NSUN3 TMEM164 MPHOSPH9 MIA3 TRMT5 EED MAML3 UGCG RNF187 BRD10 HERC5 POFUT2 TP53I11 USP4 NPLOC4 KDM5A AKTIP ZNF721 ESD KCTD12 PHF23 SLC25A3 RICTOR TARS1 MSRA NACC2 STON2 MYL12A ARID1B SETD1B PTEN STX18 UGP2 SFXN3 NEDD4L NSF ZMAT3 NPM1 CHPF INPP5D ARHGAP24 EDA GPI DPP9 IFI44 KLHL5 SPR MOV10 GPBP1 RAB27A APBB1 SKP1 ZFP90 BTN3A3 KLF9 TRAPPC3 GADD45GIP1 EMC8 MTCH2 SPP1 PAQR8 GSR TNFRSF25 RASGRP2 CALCOCO2 RBM39 PIBF1 EML1 SMDT1 CEBPD EFR3A MIEF1 PRSS36 CCDC50 STING1 ACO2 DEK IER5 RAC2 PDCD5 PALB2 ABRACL PCYOX1L CALM1 PFKL HIGD1A PMS1 PINK1 HAUS5 CYB561A3 KCNE3 ARID4B ANXA11 KIAA0930 ZNF558 SLC4A7 RNF13 PLCD1 FXYD6 RPL22 TMEM192 YJEFN3 VAT1 ITGB1BP1 UQCRC1 PHYKPL RBMXL1 SENP1 TTC21B NDUFA6 NFIA NAA38 NCBP2 ADAT2 LRIG1 BTG1 FAM135A SMIM7 SERPINB9 B3GNT9 TACO1 PACS2 GPATCH8 XAF1 PHTF1 ALCAM CCNY ATP8A1 MAF1 RAP1GAP2 DIPK2A ATP6V1C1 TRIP10 NBEA C19orf38 STX12 OST4 ATP13A3 APP MIER1 FBRS PATZ1 MAN2A2 FAM50A YTHDC2 LILRB1 ZFP36L2 CDK4 NDUFS2 TMEM126B PRDX2 CLSTN3 TNRC6B ZNF300 ABCA7 FGD4 CDK9 COX7C SPRING1 DVL3 RBMX TNFSF10 ZFP36 DFFA SPG21 PLD4 CX3CR1 LARP7 IQGAP2 SHFL C1orf21 KANK1 SRSF5 VPS26A PDXDC1 KIAA1191 PTPN22 NKD1 EDF1 CHST14 EDRF1 MCFD2 CPM RABGAP1L VAC14 CCP110 ACTG1 CACNB3 KLHL7 GIMAP2 C19orf12 NDUFS8 NDUFB9 POLR2F CD38 REC8 RB1 PHGDH ERMAP LYN PLK4 ST3GAL4 ZNF519 METTL1 GNPDA1 PTDSS1 B3GNT5 MCM9 CASP8 CTSO NDUFS6 RAB1A CELF1 LITAF WAS GAS2L3 CARD9 COX7A2L DERA TLE5 RTTN MYO6 HSD17B4 KLHL18 CBFA2T3 SYMPK GRAMD4 LRRK1 SDHA EPB41L5 ARHGEF17 TRIM22 C12orf75 MIDEAS PHPT1 SATB1 TRIM38 COA5 KCNMB4 DPM3 COPB1 PLEKHB2 SESN3 RNF166 VAPB GFM2 CYP2U1 IVNS1ABP MIDN CD86 TMA7 CEP170 CORO1A TDRD7 ATP10A TIPRL HDAC9 APOBEC3G CMAS PSMD8 COL7A1 STX3 FBXO22 CELSR3 TRPV2 TMEM178B CDS2 CLASRP SERINC5 RENBP ZNF33A B4GALT5 TBXAS1 ARRDC4 PKDCC PPWD1 TMEM14C LPL COLEC12 C1RL ENTR1 IRGQ EXOSC9 UTRN NKTR ATP6V1D CSTB NDUFB11 AP2B1 TUBA1C YJU2B COMMD9 DNM1 DUSP1 TIMMDC1 TXNDC9 GPATCH2 TMCO6 SECTM1 CAMTA2 PCYOX1 ANTXR2 YWHAG TM7SF2 HIGD2A CEP68 DOP1A MRPL47 TNK2 PTGS2 PSMB6 TUT7 IKZF4 FNTB H3-3B COPRS HPS6 KANSL1 NFKBIZ KDM4C CASP3 FAM120C SOD2 CCDC107 TOMM40 AKT1S1 STRADB PLA2G6 ACP1 GALE ECHS1 SPIDR ERMARD PRRX1 FMR1 PSMC2 RASGRP4 UBL4A KDM1B ZNF562 RNF144B RAB30 TLR7 PPM1H DDX60L LYPLA1 ZDHHC18 ADSL TTC7B LRRC42 MYO18A SPARC CD44 ZNF185 GSTM2 LRRC4 KIF26B OGA GCH1 RHOB GMIP ARL8B SLC25A24 UROS U2SURP PCDH12 ARID3A GALNT7 ACOT11 C1orf216 TTC13 LMAN2L PNMA1 CLU RRP1 P2RX7 RAB42 FDPS ZNF532 PLAGL1 MEF2C GYG1 HINT1 STT3A NDUFAF3 SSR3 COX7A2 CRABP2 ACOT7 PEPD SIN3A CXCL12 FAM168B REXO1 VARS2 ADRB2 SDCBP RNF169 ZSWIM6 PRRC1 CNNM2 TNS1 SCLT1 KCNAB2 PDK4 PROS1 FOCAD EPC2 PLCL1 CSF3R FPR2 HBS1L TMT1A LONP1 GSN PRDM1 PPP1R15B KDM6A ANXA6 NIBAN2 ZNF552 PLA2G7 LCAT PLXNA1 MICAL3 HVCN1 AP2S1 CAMK1 ADH5 SLC36A4 PSEN2 CD151 HSPA4 SNX33 CEP152 ARPC5L PTGFRN ARSB GTF3C6 CLN8 DENND4B MRPS5 RAB39A SUPT4H1 SNTB2 RPS6KA2 SLC20A1 DLEC1 DTYMK DISP1 ZBTB10 HSPA1A IMMT ACAT2 POLR2L IFT74 DENND5B POLK ASCC2 EFNB1 PRKAR2A PLEKHA1 GTF2H1 PGD BCL2L1 LSP1 PPIP5K2 GON4L UNG NDUFS1 ELMO1 CALU ABHD11 ELAVL4 ATP6V1E1 MAML1 P2RX4 MOAP1 LY6E ATP6V1B2 KLF3 RAP1GDS1 RGCC EMILIN2 SP2 FUNDC2 ZNF799 PNRC1 GPR132 HSPA9 PPM1K SLC15A2 RAB4A NME6 CARHSP1 ZNF827 JADE3 NDUFB7 MBNL1 COL5A1 PPP1R7 SDC2 IRAG1 HCFC1R1 HADHA LAMTOR1 FIRRM NDUFB1 DNAH1 ANKRD46 ACAT1 CEP85L AURKAIP1 CNIH4 CTNNBIP1 SNF8 DYNC1H1 C1orf122 IRF3 RCAN3 ATXN2L CHTF8 ST3GAL2 LGALS1 TIMM21 COQ4 ZNF862 COPB2 SLC35C1 CCSAP TNFRSF1B FAM20C LRRC8D LRRCC1 MNMIP1 PLVAP DOCK4 IRF1 SLC66A1 CCDC8 PTRH2 COA6 VKORC1L1 PI4K2A ECT2 MOSPD2 OAS2 BCL2A1 NR4A2 CKLF UBB DHX58 MDM4 ZNF706 NCOA2 HMGB1 HDLBP DNTTIP1 NLK PPP1R15A RIN2 TNFSF13B ADIPOR1 ADAM9 ZBTB21 CHD6 EIF3K QKI MZT2B TPRG1L SELENBP1 LMTK1 USP14 DSC2 ZNF622 PARP14 TBC1D2 ZNF292 CEP192 RPP25 TIMM8B PLAC8 MICAL2 USPL1 PAFAH2 DSEL FARSA ZNF589 PUSL1 CCNL1 CCDC40 RALGDS CHIC1 HSPA1B CIITA CDH11 DUSP6 TMEM117 NET1 KIF21B DNAAF9 SF1 WSB2 MSRB1 EIF4EBP2 NUDT5 CATSPER2 UBE2L3 PAM KDM6B PSMD1 IFIT2 TBCD PTPRJ KLHL36 NPEPPS SNRK MMP14 HYAL2 PTPN14 KCNC3 SIN3B DYNLL1 C1QBP ARHGAP27 SEC22C ALOX5 CTBS OSTC RSRC2 NAIP NLGN2 GTF2IRD2 NPC2 DIAPH2 SRGAP2B LAMTOR3 IMPA2 VGLL4 CXXC5 GLA GLOD4 CPED1 SDHC PHB1 TYK2 GALNT11 ANAPC11 SRGAP2C ADNP2 ZFYVE21 SH3RF1 DENND3 ATPAF2 RAB3D MARS2 NDST1 AIG1 ACAA2 RSAD2 MYO15B PPP2R5A FER KAT2A EBI3 UBE2M JMJD6 GPR183 SMCHD1 AHNAK ATP10D OGFRL1 CCDC24 AP1S1 CHMP3 IFRD1 PLAU MLC1 PORCN FRA10AC1 SIPA1L2 SCPEP1 ZNF333 HMOX2 EXOSC4 RASAL3 AGPS NLRP3 SDK1 TSPYL2 MBOAT1 WDFY2 CSTF2 PDE4DIP USP24 ITM2B BAZ2A ADAP2 TENM3 CTTNBP2 USP21 DENND2D JAZF1 CSRP1 VDAC3 TRIM35 OLFML3 CLTC KPNB1 GK LGMN BIN1 RASGRP3 GOT1 PCF11 SOD1 UBTD2 YPEL2 PCMT1 FLI1 NXF1 AKT3 SEPHS1 PALD1 MXRA7 GAB2 TXLNA LOXL3 SUSD1 DDX10 PXDC1 NUP214 TMEM53 CD82 GFOD2 AGAP3 OTUD1 CALM3 LSS SRPK1 IARS2 AOPEP TRMT44 IL10RA TRANK1 ISYNA1 ZNF638 NAA50 COX7B ATP6V1H BRCC3 MLXIPL NFIB PHF8 LENG8 PRPS1 GNGT2 RAB2A SLC2A1 CIT CYRIB SDHB KANSL1L ATXN7L1 SLC39A7 BRCA2 AFG3L2 PNPLA4 CTSB BANP CREBBP CRLS1 COX8A ZNF506 COXFA4 CUTA CREBRF WNT5B NABP1 ZNF33B MRPL15 MED12L NECAP2 ARHGAP15 SLC43A3 MCTP1 IL1B ZNF354C SNRNP35 MRPL51 LZTS2 BRD2 ZBTB24 PTPN18 CYC1 TMX4 FANCE PDE1B GIPC1 UNC13B GSDMB RCC1 ZFP36L1 OPA3 MAPK14 HS2ST1 SH3BGRL UQCRB ENOPH1 CNOT2 BRI3 FOS STX4 METAP1D RWDD2A RASSF3 SFSWAP ACADM FMNL1 UQCRH ATP6V0A1 ZFYVE16 CYTIP HERPUD1 ANKMY2 ARHGAP19 TKT PEX11B SYNJ2BP PPP4C ALKBH4 PCGF3 COX4I1 ST6GALNAC6 PDGFRB VDAC2 CHD7 PLP2 GAS2L1 PCIF1 FPR1 ARCN1 LYSMD2 DEF6 TMEM156 RBCK1 SEMA4A ABHD4 DNAJC24 DDIT4 ZNF703 SMOX IER3IP1 COX5B RESF1 ELF1 ZC3H6 GLIPR2 TRUB2 PRPF38B MITF POU2F1 LAMC1 SH3BGRL3 TNRC18 SEMA4C TRA2B KIF1B RIMOC1 MTHFD1L FAM216A LAMTOR2 ABCG2 AGK KLF6 DMTF1 TCEA2 ZNF689 SEMA6D TMEM131 CISD1 NAB1 RAP2B YBX1 PPP2R1A STIM2 WIPI2 ZNF276 CPNE8 CAPG ITGB7 UNC13D AP3M2 PDRG1 CNN2 ZNF331 SLC36A1 HIC1 IGF2BP2 KIFC3 SREBF1 TMEM39B PFAS RDX LYPLAL1 IQCB1 AASS CDC16 AMOT DCK JUN GPCPD1 IFITM2 SLC15A3 INTS5 UNC5B CAPNS1 RNASET2 UBE2I DEPTOR SQSTM1 POLR2I TST ETHE1 SFMBT2 REEP5 MRPL36 VPS25 MFNG RRAGC PSMD9 SNRPD3 CNN3 SCAF8 ZNF394 TNS3 CIAO1 UBL5 GBA1 KLHDC8B CREB1 SNRNP25 MAST3 C14orf119 SIPA1L1 CHEK1 DENND1C NDUFA11 SERPING1 ATP11C RPS19BP1 MRPS16 FGD6 CDH23 KLF4 EMB RBMS1 TMEM11 DAB2 NANS DOP1B POP1 TXNL1 AMPD2 TOLLIP DHX32 PGAP6 ATP1B3 PARP10 PIR TATDN3 SHCBP1 RTCA NSMAF OSBPL9 G6PD STK17B ARMC7 ATP6AP1 NR3C2 TPT1 TMEM181 SRP54 SAMSN1 SIDT2 DOCK3 CD302 NT5DC1 TNF C1orf198 BMI1 LRCH4 ZNF664 TTC38 GABBR1 TPD52L2 ADCY3 ARL5A NDUFB5 ASPH SPEN NGRN COL8A2 RABIF DBI SELPLG MICOS13 RECQL DTX3 FOXN3 SERINC3 S100A6 GPR85 ARMC6 ANTXR1 MYO1G EIF4EBP1 GPC3 NSD1 SLC25A5 WRNIP1 KIF20B NFU1 CHCHD6 NIT2 SLC17A5 TBC1D20 GET1 NTAN1 WDR12 FAM32A SLC9D1 FAM114A2 BAG1 USP42 HEBP1 MSL2 EIF3I WNT2B WDR1 CCNT2 RELA SLC25A28 UBE4B UBE2D2 FKBP9 MCF2L CYB5B BARD1 ATP6V0E1 COX5A DXO NME4 HEXB INTU KLHL12 EGR1 FAM193A STAT2 GTF2E1 PREX1 PHIP RUNX2 KLF7 NMI ZNF462 WDR43 CA5B MRPL14 IQSEC1 PHF3 MEA1 HYPK KLHL15 OLR1 ECI1 QPRT LMNA IFIH1 MEF2A HECTD2 TMEM50B FBN2 CDK20 PCBD1 LGALS3 PLCG1 CASP6 STMN1 FANCA POGZ EXOC5 ZNF559 MPV17 AHCY PPIA KDM2A PRDX1 CTNS SRD5A3 MRPL50 LASP1 C2CD2 HADHB C4orf33 MAPKAP1 ARPC5 AXL TCEAL8 CYP1B1 DPY19L3 DHCR24 TTC17 SIRAL2 GPRASP1 TMBIM1 FAM76B TUBGCP6 LRP12 STK32C LTA4H GHITM TMEM109
Column: mmc2.xlsx-DEGs_exMGL_vs_iMGL_douvaras-Gene_id

Genes (826): TEX2 ZNF217 LRRC8C NRBP1 SELL SEMA4D ZNF253 LIMA1 EPSTI1 PHF11 ARHGAP18 ITGB5 SEMA4C C5AR2 FAM135A RSBN1 C1orf21 TRANK1 GM2A MAPKAP1 TGFBR2 STX4 SP140 SLC12A9 BMI1 GBE1 MLXIPL XYLT1 PCSK5 NDUFA6 ELF1 CD74 MANF MCPH1 HDLBP RBFOX2 CARD8 CRTC2 PVR DUSP3 KPNA5 ARMCX2 KDM6A PAG1 TMCO6 ZNF559 C19orf38 RNASE1 MRPS15 MYH9 APAF1 MYLK IRAG1 SIPA1 TIMM8B GIPC1 FAM168B SRGAP2B PORCN YPEL2 SPARC USP4 CHD6 KIF20B ATP10D BAG2 HSD17B4 NLRP1 ST8SIA4 ABCC1 TUBA1C KIF21B FBF1 FAHD1 LDHB FNTB AGPAT4 TOMM40 MLC1 RNASET2 KANK1 RPS19BP1 PATZ1 CRY2 PAK1 OTUD1 CLTA KIFC3 PCYOX1L TXNDC16 G6PD PELI2 LYSMD2 DYNC1H1 ABI3 IQCB1 COG3 KCNAB2 NKD1 INHBA DHTKD1 USPL1 PEX26 NDUFA8 ASGR2 IKZF1 LPCAT2 POP1 PJA1 TIAM1 MIS18BP1 STING1 IRAG2 GSTM2 IGFBP4 LAMTOR5 CD1D BICC1 CLIC4 ETFA SAMD8 BTG2 MBNL1 TALDO1 TENT5A MCOLN1 TRIB1 PLA2G7 RBBP6 PAN3 SSH2 ADCY3 FLNB PSMD8 CA5B ANKRD50 ENSA SERPINA1 KLHDC8B C3 SERF2 SPOPL DENND2D CYB5B RRAGC DLEC1 SESN3 EBI3 IL10RA STARD9 CLTCL1 LPIN1 SLC2A5 FANCA CDC42SE1 POLR2L AK1 USP14 PTEN KIF13A PER1 ATP6V1D RCBTB1 BRI3 ZNF331 PML FUT4 IFI44L SDC2 C14orf119 NAALAD2 GNPDA1 CTSA MEF2C PRRG1 IRAK1 SUCO LMNA SEC61B NFKBIZ NR4A2 SLC20A1 SCLT1 C6orf62 TIMM13 CSNK2A2 INPP5D ARHGEF6 RAB7A AHNAK SPRING1 ATP9B PDCD5 KIAA1328 DCK ADRB2 PNRC1 SKP1 PHTF1 TNS1 LGMN H2BC21 FGD2 MRPS6 LRIG1 HS2ST1 ATP6V1F WSB2 GYG1 DYNLL1 MAML3 IDH1 TET2 DYSF ALKBH8 SORL1 GPX4 IFT122 HMGXB3 RABIF CALU ARHGAP24 ATP6V1B2 SETBP1 ELMO1 SLC15A2 WDFY2 COX7B LACC1 MGST3 PKM SPTLC2 CSRNP1 CD151 PHF12 LRCH4 GPI DUSP7 PBX2 MYCL AP2S1 ADARB1 PDE4B IFIH1 GIMAP2 SALL1 VAC14 ASAP1 KLHL18 ATP6V1C1 INF2 NDFIP2 VAT1 PPFIBP1 LRRFIP1 HS3ST1 TRIM22 MYO18A SLC17A5 CTNND1 NARS1 GSR MXRA7 TTL TLR7 IRAK4 NUB1 IL6ST PSIP1 MYO5A GNA12 TMEM11 VAPB FITM2 ZNF34 TMEM64 TSPAN13 SLC12A4 BRD10 CX3CR1 PIR S100A10 PHF3 PNMA1 TDRD3 DHDDS OST4 CIITA CD163L1 KLHL15 G3BP1 CNPY3 WDR1 ELF2 PCIF1 RNF138 RCSD1 FCHO1 MNMIP1 MRPL51 ZFP36 NCKAP1 OPA3 PCYOX1 DBI H3-3B LCAT TP53I13 RIMS3 PLEKHB2 ACOT7 SP4 FZD6 SVIP XAF1 MAST3 RALA SNX18 TIMM17A EMILIN2 ZFP36L1 SPR SH2D3C ARHGAP27 ZBTB39 VLDLR CSF1R RMDN3 PLCL2 PAQR8 PRR3 LIMD2 ATF7IP ZNF92 ACOT13 BIN2 REC8 MICAL2 TTBK2 RSAD2 GPC2 ARHGAP12 ATP6V0A1 ZNF766 HADHB MID1IP1 MBTD1 SEC22C CXCL12 ZXDB TCF4 COL23A1 PGBD5 MRPL33 SLC39A7 AOAH THAP2 TMEM71 FLNA RYR1 EPB41L2 UPP1 ARHGAP21 CRABP2 TMEM156 CEP68 TTC38 ALOX5 CD59 TRIM32 KLF7 STIM2 RAP1GAP2 IRAK3 SERPING1 SH3PXD2A CISH SFXN3 TIMM10 LSS MX2 DIP2A HSD17B11 COA6 SEMA6B YWHAG MRPS10 ANXA2 TAPT1 NDUFA1 AGER NUP214 SENP7 NCEH1 ST6GALNAC3 HCFC1R1 ZFYVE26 ABCA5 NABP1 VPS37A JADE2 TNFRSF1B FOXJ3 P4HB PSRC1 WDR12 CCDC93 ITM2B NSD1 POLB BCAT1 ZFP36L2 REEP4 SCD ITGB1BP1 ROMO1 SELPLG TMEM119 STXBP1 NANS PTRH2 ACP3 LRRC8D HSPA1B IER5 ATP6V0D1 SIDT2 NDRG2 ZSCAN9 AIG1 MCF2L TUBB DNM1 UGP2 RRBP1 DSTN SLC44A2 ATOX1 EGR3 SMDT1 CTTNBP2 FBXO4 MFAP3L RFX3 STT3A OLR1 KDM2A MMP14 CALCOCO2 ZNF589 MADD RICTOR MYL6 HEBP1 EPAS1 LONP1 RNF122 PLVAP TBC1D2 THAP9 CAT ETFDH MRPS34 FARP1 PTBP2 ACTG1 RRP1 VIM STK17B FIRRM GSTO1 AKNA PGD PGM2L1 SMAP2 ZNF862 TMCC3 TNPO3 OAT MVB12B RBMXL1 RAB42 LILRB1 HMOX2 SIGLEC8 ZNF689 POLM VILL NSF DNAJC15 GAB1 CTIF ZFAND4 CPNE8 SFXN1 TBXAS1 IPCEF1 FERRY3 MTCH2 SPATA13 RPP25 TMEM38B ARRDC3 CCP110 LTO1 CYRIB ST6GAL1 RINL HDAC9 CKB TCEA2 CPED1 AKT3 FZD1 KLF4 SSBP2 ZNF394 SAMD9 ZFX TPM1 MMP9 MAST2 VCL UBA7 CYP1B1 MIEF1 UBL5 IL2RG CNN2 ALDOA NTAN1 PAPSS2 MEF2A PRSS36 COMMD9 NUDT9 AMOT ZC3H6 CTSL GPR157 GPR155 ATP6V1A KCNQ3 DHCR24 CYTIP PER2 SLC2A1 IARS2 BTN3A3 B3GNT2 BTN3A1 LAT2 LDHA UROD KATNAL1 ID1 SDHA NEK6 PDRG1 MGAT4B ACTN4 ACRBP LPL NMI ACOT11 ZNF185 EGR1 TNS3 TPRG1L ZNF652 FOS SPTAN1 FXYD6 AP2M1 PLD4 PLD3 CLTC ATP6V1H ZNF827 LAMB2 NEDD8 CA2 ANKRD44 ELAVL4 CAPN2 ARSB ACTN1 DEF6 LITAF HSD17B12 CDKN1B PSMA7 ZNF609 ERF CD82 ACLY DUSP1 AASS NAV3 GPR183 RBMS1 TATDN3 PTPRJ SP110 AHCY RASGRP3 IGF2R JAK2 REL RRAGA PSMD1 MKKS SLC9D1 TPD52L2 POU2F2 DAPK1 SNCA MCC CD36 NME1 DAB2 APP RHBDF2 AP3S1 CYSLTR1 CISD1 TRA2B DNAJC8 MTF2 LGALS1 TLR10 SLC25A24 PLIN3 NUPR1 ZBTB18 KAT2B SKIL VPS25 UNC5B SIGLEC10 CREBRF CTSB PSMD14 NLRP3 LDLRAD4 NFIA SLC22A17 RGS2 TXNRD1 TENM4 CPT1A ATP9A RASGRP2 HEXA MSL3 DCHS1 CD302 TNFSF10 EPC1 TLE4 TFRC SMOX FKBP1A CABLES1 COPB2 LRRCC1 SAE1 TPM4 PBDC1 FRAT1 AIFM1 TAPBPL NOAZFP PELI1 SLC22A15 IER2 RHOB RAB32 DCTN2 CAPG TMEM106C CTSZ MAP3K3 ARAP2 TRAF3IP3 CCDC88B CORO1C PSMB5 TMEM181 NR4A1 LAMC1 CSTB SH3BGRL3 TMT1A VEGFB FGD4 PTPRC PKN2 ETV5 ZFP69 NOP10 DIP2C ITGB1 COX5A SERPINB9 AKAP10 C9orf72 RABGAP1L MED12L PLAU LRP12 PAPSS1 ARHGAP15 LPAR6 CSF3R CNIH4 CDC42SE2 KLF3 ZNF300 SNTB2 SDCBP RFX5 ANXA6 TOLLIP PARVB ATP6V1E1 DENND4C SH3PXD2B CENPP RNF166 CALM3 COL6A2 AP1S1 COLEC12 MTMR2 CDKAL1 DCP2 CYLD OAS1 SDC4 CXADR ADCY7 ZNF519 GPNMB KAT6A DAGLB RBCK1 CLEC7A STMN1 CD63 UBE4B RNF44 JAK3 KCTD10 TMPO ZNF506 SDHC CHI3L1 FMNL3 ATP6V1G1 VASH1 CLN8 SRGAP2C MIA3 TSC22D4 HECA PLIN2 PALD1 AMPD2 RBKS LILRB5 COX17 ENO1 CD9 CHMP3 FAM120C RAB13 UXS1 NDST1 SEMA4A PEPD LGALS3 ARMC7 SNTB1 PLCD1 C1orf198 LMO2 ULK2 PPM1K ATF7IP2 B3GNT9 CTSD SEPHS2 UAP1L1 LRRK1 COL6A1 TIMM21 CASK LMBR1L TSPYL2 AXL ABHD6 JUNB CDK9 FAM89A CLK1 MCL1 USP6NL PRDX5 NIBAN2 PEBP1 ALCAM UQCRH SUSD3 SRP54 TMEM86B KDM1B COX7A2L MICU1 ELK4 PRKX ASPH HECTD2 EXPH5 SLC9A9 DOCK3
Column: mmc2.xlsx-DEGs_exMGL_vs_iMGL_muffat-Gene_id

Paper: PMC7355140 (part 2 of 2)
